Paper: PMC7751147
Gene lists read by software from the paper's tables and supplementary files (Rummagene). Names were converted to human gene symbols, whatever the organism studied; row order is not kept.

Column: gaaa063.nxml--Gene_name
Caption: 2.5 U Taq polymerases, specific oligonucleotides for FADSs, ELOVLs and GAPDH (primers listed in **Table 1**)  Primers used for RT-PCR and RT-qPCRFADS1FADS2ELOVL1ELOVL2ELOVL5ELOVL6GAPDH
Genes (7): FADS2, GAPDH, FADS1, ELOVL2, ELOVL6, ELOVL1, ELOVL5
